Paper: PMC9509553 (part 1 of 2)
Source: Rummagene, which extracts columns of genes from supplementary tables. Genes are given as human symbols even where the study used another organism, and not in the table's order.

Column: 13073_2022_1112_MOESM1_ESM.xlsx-Table_S4-Table_S4_List_of_DNAm-linked_differentially_expressed_genes_in_patients_who_attained_remission_at_week_14_in_the_discovery_cohort
Caption: The discovery cohort consists of **1**  Additional file 1: Table S1. Sampling scheme and samples used for the study
Genes (659): ABCA1 ABCB8 ABCC1 ABI1 ABI3 ACSL3 ACSS3 ADA2 ADAMTS10 ADAP1 ADO ADPGK AGER AKAP10 ALDH3B1 ALMS1 ALOX12 ALPK3 AMH ANKH ANKRD12 ANKRD50 AOC2 AOC3 AP3D1 AP3M2 AP3S2 APOL3 AQP1 ARK2N ARL6IP6 ARRDC1 ASNSD1 ASXL1 ATAT1 ATN1 ATP11B ATP1A1 ATR AVIL AVPR1A AZI2 AZIN1 B3GNT5 B3GNT9 B4GALT4 BACH1 BAG3 BAZ2B BCL11A BCL2A1 BCL2L1 BIRC2 BKGD BMPR2 BRD1 BTBD10 BTBD3 BTG1 BTN3A3 BTRC BUB3 C10orf105 C18orf32 C1D C4BPA C8orf82 CALM2 CAPN15 CARD11 CARD8 CARHSP1 CARNS1 CASP7 CAVIN2 CBLB CCDC112 CCDC126 CCDC62 CCDC86 CCHCR1 CCNT2 CD302 CD4 CD46 CD7 CDC37L1 CDC40 CDCA7 CDCA7L CDKN1B CELSR1 CENPE CEP170 CEP63 CEP68 CEPT1 CETP CFAP119 CGRRF1 CHAD CHCHD10 CHPT1 CHST12 CIAO3 CKLF-CMTM1 CLDN15 CLEC2B CLEC4A CLEC4D CLEC7A CLIC3 CLK1 CLN6 CLSTN1 CLUH CMTM4 CNN1 CORO1B CRBN CREB1 CREBZF CRISP2 CRK CRLF3 CSNK1G3 CSTA CTBP1 CTNNB1 CTSL CUEDC1 CUL1 CUTA CWF19L1 CXCL10 CXCR5 CXXC1 CXXC5 CYB561A3 CYP1B1 D2HGDH DAGLB DAPP1 DBF4 DCAF4L1 DCTN4 DCUN1D4 DDB1 DDIT3 DDX21 DDX41 DENND1B DENND5B DGKA DHRS4 DMXL2 DNAJA1 DNAJB14 DOHH DOK7 DPH1 DRC8 DSTN E2F5 EEF2 EGLN2 EHMT2 EIF4E3 EMB EMID1 ENC1 EP400 EPS15 EPSTI1 ERCC2 ESRRA ETFRF1 EVA1B EXOC1 EXOC6 EZH2 EZR FAM131A FAM174C FAM228B FAM91A1 FARP2 FBRSL1 FBXO3 FBXO44 FCRL3 FCRLA FERRY3 FHOD1 FKBP7 FLI1 FLYWCH1 FOXN2 FYB1 FYCO1 GABBR1 GALC GALNT3 GALNT7 GAMT GANC GBGT1 GBP3 GDPD3 GDPD5 GEN1 GGT7 GLIPR1 GLOD4 GNAO1 GNB4 GNG11 GNMT GPR132 GRAMD1C GSDMB GZMM H1-10 H1-2 H3C10 H4C5 HEATR5A HECTD1 HEG1 HELZ HERC6 HES6 HGF HGS HIPK3 HMBOX1 HMGA1 HMGCR HNRNPA3 HPGD HPS4 HSP90AB1 HTT ICAM2 IDH3A IDI1 IFIT5 IFITM1 IFITM10 IGFBP4 IL2RB IL32 INF2 INTS1 IQCB1 IREB2 ITGB7 ITPR2 ITPRID2 ITSN2 JAG1 JMJD1C JMJD8 JUP KANSL1L KANSL3 KAT2B KBTBD7 KCNJ2 KCNK7 KCTD13 KDM1A KIAA0930 KIFC2 KISS1R KLF10 KLF3 KLF5 KLHL8 KMT5B KNTC1 KRT72 LARGE2 LASP1NB LAT LCN8 LEPR LEPROT LEPROTL1 LGALS8 LGALSL LMBRD1 LONRF1 LPGAT1 LRBA LRCH1 LRIG1 LRP1 LRP8 LRRFIP1 LSG1 LSM10 LTB LTBP3 LUC7L2 LY6G6C LY6G6F MACROD2 MAN1A1 MAN2C1 MAP3K10 MAP3K2 MARCHF6 MARCHF7 MARCO MATK MAZ MBOAT1 MCM3 MCM6 MFSD1 MIB2 MKLN1 MLH1 MLLT6 MOB1A MPND MPZL2 MRPL38 MS4A3 MSLN MTCL2 MTG1 MTPN MYBBP1A MYG1 MYL4 MYO5A MYO6 MYO9A NAT10 NCK2 NCLN NCOA2 NDUFA3 NDUFA5 NDUFV1 NEK3 NFAT5 NFX1 NIN NME4 NNT NOC2L NPAT NSD2 NSMF NUP50 NUP62 NXPH4 OAS2 OBSCN OGA OGFRL1 OMG OSBPL3 OSTM1 OTULINL P2RY14 P4HA2 PABPN1L PACS2 PAG1 PALB2 PAN2 PARP12 PCGF3 PCMT1 PCSK7 PDCD11 PDE2A PDE4B PDE4DIP PDK1 PDLIM2 PEX11G PF4 PHF20L1 PHRF1 PIDD1 PIEZO1 PIGB PIK3AP1 PLA2G4A PLBD2 PLEKHF1 PLEKHG2 PM20D2 PMF1 PNOC POGLUT3 POLL POLR1B POLR2B POU2AF1 POU2F2 POU5F1 PPARGC1B PPP1R12A PPP1R2 PRDM1 PRELID3B PRF1 PRKAR1A PROC PRP4K PRR12 PRX PSMC6 PTAR1 PTBP3 PTGER4 PTK2 PTP4A3 PTPN12 PTPRC PTPRF PYHIN1 QRSL1 RAB1A RAB24 RABGAP1L RAP1GAP RASAL3 RASGEF1B RASGRP3 RBM38 RBM39 RBM45 RBM7 RBMS1 RCBTB2 RCC2 RCN1 RCOR3 REEP3 REPS1 RETREG1 REV1 REV3L RGS9 RHOT1 RHOU RHPN1 RIF1 RIN1 RIT1 RNASE1 RNASEL RNF103 RNF11 RNF111 RNF126 RNF19A RNMT ROCK2 RPA1 RPL13 RPL18A RPL23A RPLP2 RPS2 RRM2B RSBN1 RSBN1L RTKN RUNX2 RUNX3 RYBP RYR1 SAMD8 SARAF SATB1 SBF2 SCAMP4 SCIMP SEC61A2 SEL1L SEMA3B SESTD1 SET SETD1A SF3A2 SFPQ SFT2D1 SGMS2 SGPP1 SGTB SH2D2A SH2D3A SH3BP1 SIGIRR SLC16A6 SLC18A2 SLC25A35 SLC25A40 SLC2A4RG SLC35E3 SLC38A2 SLC49A3 SLC4A1 SLC67A1 SLC8B1 SLFN12 SLPI SMCHD1 SMIM5 SMPDL3A SMPDL3B SNAP23 SNX10 SOS1 SP110 SP140 SP3 SPAG9 SPDL1 SPDYC SPHK2 SPON2 SPOPL SPPL2A SPTBN1 SRC SREBF2 SRSF10 SSBP4 ST3GAL6 ST6GAL1 STK16 STK17B STK38L STK39 STON2 STUB1 SUMF2 SUPT16H SUPT5H SYNGAP1 SYNJ1 SYNPO TAL1 TARS2 TAX1BP1 TCERG1 TCL1A TET2 TG TGFBR1 TGM3 THAP1 THOP1 TIGD3 TIGD7 TIMELESS TIRAP TLCD2 TLE1 TLE2 TLR9 TMBIM4 TMC4 TMC8 TMEM120B TMEM156 TMEM165 TMEM167B TMEM168 TMEM260 TMEM272 TMEM33 TMEM41B TMEM59 TMEM65 TMOD1 TMOD2 TNFAIP6 TNFAIP8 TNFRSF13B TNFRSF9 TNFSF10 TNIP2 TNKS2 TNRC6A TOR4A TOX TP53 TPCN1 TRAPPC14 TRAPPC6A TRIM10 TRIP6 TRMT1 TRRAP TSPOAP1 TTC32 TTLL3 TTYH3 TUBGCP2 TUG1 TUSC2 UBA3 UBE2E1 UBE2W UBE3A UCP2 UNC119 UPB1 URB2 USP15 USP38 USP48 VARS1 VAV3 VCPKMT VPS37A VWF WDFY1 WDR46 WDR74 WDR81 XRCC4 YJU2 YOD1 YPEL2 YPEL5 YWHAZ ZBTB18 ZBTB34 ZBTB37 ZBTB47 ZC3H11A ZCCHC9 ZEB2 ZFPM1 ZMIZ2 ZMYND15 ZNF230 ZNF267 ZNF292 ZNF300 ZNF346 ZNF414 ZNF500 ZNF517 ZNF654 ZNF785 ZNF83 ZNRD2

Column: 13073_2022_1112_MOESM1_ESM.xlsx-Table_S4-Unnamed_1
Caption: The discovery cohort consists of **1**  Additional file 1: Table S1. Sampling scheme and samples used for the study
Genes (660): ABCA1 ABCB8 ABCC1 ABI1 ABI3 ACSL3 ACSS3 ADA2 ADAMTS10 ADAP1 ADO ADPGK AGER AKAP10 ALDH3B1 ALMS1 ALOX12 ALPK3 AMH ANKH ANKRD12 ANKRD50 AOC2 AOC3 AP3D1 AP3M2 AP3S2 APOL3 AQP1 ARK2N ARL6IP6 ARRDC1 ASNSD1 ASXL1 ATAT1 ATN1 ATP11B ATP1A1 ATR AVIL AVPR1A AZI2 AZIN1 B3GNT5 B3GNT9 B4GALT4 BACH1 BAG3 BAZ2B BCL11A BCL2A1 BCL2L1 BIRC2 BKGD BMPR2 BRD1 BTBD10 BTBD3 BTG1 BTN3A3 BTRC BUB3 C10orf105 C18orf32 C1D C4BPA C8orf82 CALM2 CAPN15 CARD11 CARD8 CARHSP1 CARNS1 CASP7 CAVIN2 CBLB CCDC112 CCDC126 CCDC62 CCDC86 CCHCR1 CCNT2 CD302 CD4 CD46 CD7 CDC37L1 CDC40 CDCA7 CDCA7L CDKN1B CELSR1 CENPE CEP170 CEP63 CEP68 CEPT1 CETP CFAP119 CGRRF1 CHAD CHCHD10 CHPT1 CHST12 CIAO3 CKLF-CMTM1 CLDN15 CLEC2B CLEC4A CLEC4D CLEC7A CLIC3 CLK1 CLN6 CLSTN1 CLUH CMTM4 CNN1 CORO1B CRBN CREB1 CREBZF CRISP2 CRK CRLF3 CSNK1G3 CSTA CTBP1 CTNNB1 CTSL CUEDC1 CUL1 CUTA CWF19L1 CXCL10 CXCR5 CXXC1 CXXC5 CYB561A3 CYP1B1 D2HGDH DAGLB DAPP1 DBF4 DCAF4L1 DCTN4 DCUN1D4 DDB1 DDIT3 DDX21 DDX41 DENND1B DENND5B DGKA DHRS4 DMXL2 DNAJA1 DNAJB14 DOHH DOK7 DPH1 DRC8 DSTN E2F5 EEF2 EGLN2 EHMT2 EIF4E3 EMB EMID1 ENC1 EP400 EPS15 EPSTI1 ERCC2 ESRRA ETFRF1 EVA1B EXOC1 EXOC6 EZH2 EZR FAM131A FAM174C FAM228B FAM91A1 FARP2 FBRSL1 FBXO3 FBXO44 FCRL3 FCRLA FERRY3 FHOD1 FKBP7 FLI1 FLYWCH1 FOXN2 FYB1 FYCO1 GABBR1 GALC GALNT3 GALNT7 GAMT GANC GBGT1 GBP3 GDPD3 GDPD5 GEN1 GGT7 GLIPR1 GLOD4 GNAO1 GNB4 GNG11 GNMT GPR132 GRAMD1C GSDMB GZMM H1-10 H1-2 H3C10 H4C5 HEATR5A HECTD1 HEG1 HELZ HERC6 HES6 HFE HGF HGS HIPK3 HMBOX1 HMGA1 HMGCR HNRNPA3 HPGD HPS4 HSP90AB1 HTT ICAM2 IDH3A IDI1 IFIT5 IFITM1 IFITM10 IGFBP4 IGL IL2RB IL32 INF2 INTS1 IQCB1 IREB2 ITGB7 ITPR2 ITPRID2 ITSN2 JAG1 JMJD1C JMJD8 JUP KANSL1L KANSL3 KAT2B KBTBD7 KCNJ2 KCNK7 KCTD13 KDM1A KIAA0930 KIFC2 KISS1R KLF10 KLF3 KLF5 KLHL8 KMT5B KNTC1 KRT72 LARGE2 LASP1NB LAT LCN8 LEPR LEPROT LEPROTL1 LGALS8 LGALSL LMBRD1 LONRF1 LPGAT1 LRBA LRCH1 LRIG1 LRP1 LRP8 LRRFIP1 LSG1 LSM10 LTB LTBP3 LUC7L2 LY6G6C LY6G6F MACROD2 MAN1A1 MAN2C1 MAP3K10 MAP3K2 MARCO MATK MAZ MBOAT1 MCM3 MCM6 MEF2B MFSD1 MIB2 MKLN1 MLH1 MLLT6 MOB1A MPND MPZL2 MRPL38 MS4A3 MSLN MTCL2 MTG1 MTPN MYBBP1A MYG1 MYL4 MYO5A MYO6 MYO9A NAT10 NCK2 NCLN NCOA2 NDUFA3 NDUFA5 NDUFV1 NEK3 NFAT5 NFX1 NIN NME4 NNT NOC2L NPAT NPEPL1 NSD2 NSMF NUP50 NUP62 NXPH4 OAS2 OBSCN OGA OGFRL1 OMG OSBPL3 OSTM1 OTULINL P2RY14 P4HA2 PABPN1L PACS2 PAG1 PALB2 PAN2 PARP12 PCGF3 PCMT1 PCSK7 PDCD11 PDE2A PDE4B PDE4DIP PDK1 PDLIM2 PEX11G PF4 PHF20L1 PHRF1 PIDD1 PIEZO1 PIGB PIK3AP1 PLA2G4A PLBD2 PLEKHF1 PLEKHG2 PM20D2 PMF1 PNOC POGLUT3 POLL POLR1B POLR2B POU2AF1 POU2F2 POU5F1 PPARGC1B PPP1R12A PPP1R2 PRDM1 PRELID3B PRF1 PRKAR1A PROC PRP4K PRR12 PRX PSMC6 PTAR1 PTBP3 PTGER4 PTK2 PTP4A3 PTPN12 PTPRC PTPRF PYHIN1 QRSL1 RAB1A RAB24 RABGAP1L RAP1GAP RASAL3 RASGEF1B RASGRP3 RBM38 RBM39 RBM45 RBM7 RBMS1 RCBTB2 RCC2 RCN1 RCOR3 REEP3 REPS1 RETREG1 REV1 REV3L RGS9 RHOT1 RHOU RHPN1 RIF1 RIN1 RIT1 RNASE1 RNASEL RNF103 RNF11 RNF111 RNF126 RNF19A RNMT ROCK2 RPA1 RPL13 RPL18A RPL23A RPLP2 RPS2 RRM2B RSBN1 RSBN1L RTKN RUNX2 RUNX3 RYBP RYR1 SAMD8 SARAF SATB1 SBF2 SCAMP4 SCIMP SEC61A2 SEL1L SEMA3B SESTD1 SET SETD1A SF3A2 SFPQ SFT2D1 SGMS2 SGPP1 SGTB SH2D2A SH2D3A SH3BP1 SIGIRR SLC16A6 SLC18A2 SLC25A35 SLC25A40 SLC2A4RG SLC35E3 SLC38A2 SLC49A3 SLC4A1 SLC67A1 SLC8B1 SLFN12 SLPI SMCHD1 SMIM5 SMPDL3A SMPDL3B SNAP23 SNX10 SOS1 SP110 SP140 SP3 SPAG9 SPDL1 SPDYC SPHK2 SPON2 SPOPL SPPL2A SPTBN1 SRC SREBF2 SRSF10 SSBP4 ST3GAL6 ST6GAL1 STK16 STK17B STK38L STK39 STON2 STUB1 SUMF2 SUPT16H SUPT5H SYNGAP1 SYNJ1 SYNPO TAL1 TARS2 TAX1BP1 TCERG1 TCL1A TET2 TG TGFBR1 TGM3 THAP1 THOP1 TIGD3 TIGD7 TIMELESS TIRAP TLCD2 TLE1 TLE2 TLR9 TMBIM4 TMC4 TMC8 TMEM120B TMEM156 TMEM165 TMEM167B TMEM168 TMEM260 TMEM33 TMEM41B TMEM59 TMEM65 TMOD1 TMOD2 TNFAIP6 TNFAIP8 TNFRSF13B TNFRSF9 TNFSF10 TNIP2 TNKS2 TNRC6A TOR4A TOX TP53 TPCN1 TRAPPC14 TRAPPC6A TRIM10 TRIP6 TRMT1 TRRAP TSPOAP1 TTC32 TTLL3 TTYH3 TUBGCP2 TUG1 TUSC2 UBA3 UBE2E1 UBE2W UBE3A UCP2 UNC119 UPB1 URB2 USP15 USP38 USP48 VARS1 VAV3 VCPKMT VPS37A VWF WDFY1 WDR46 WDR74 WDR81 XRCC4 YJU2 YOD1 YPEL2 YPEL5 YWHAZ ZBTB18 ZBTB34 ZBTB37 ZBTB47 ZC3H11A ZCCHC9 ZEB2 ZFPM1 ZMIZ2 ZMYND15 ZNF230 ZNF267 ZNF292 ZNF300 ZNF346 ZNF414 ZNF500 ZNF517 ZNF654 ZNF785 ZNF83 ZNRD2

Column: 13073_2022_1112_MOESM1_ESM.xlsx-Table_S5-Table_S5_Comparison_of_DEGs_in_patients_who_attained_remission_at_week_14_between_discovery_and_replication_cohorts
Caption: The discovery cohort consists of **1**  Additional file 1: Table S1. Sampling scheme and samples used for the study
Genes (1211): AARS1 ABCA1 ABCA2 ABCA7 ABHD5 ABL1 ABTB1 ACAA1 ACAP2 ACOX1 ACSL1 ACSL4 ACSS3 ADA2 ADAM8 ADAMTS2 ADARB2 ADCY4 ADCY9 ADGRA2 ADGRE2 ADGRE3 ADGRG3 ADGRG5 ADM AFF3 AGO4 AGTPBP1 AGTRAP AHNAK AIM2 ALDH1A2 ALOX15B ALOX5 ALOX5AP ALPK1 ALPK3 ALPL AMN1 ANKRD13D ANKRD22 ANKRD34B ANOS1 ANXA3 ANXA6 AOC2 AOC3 AP3B2 AP5B1 APMAP APOBEC3A APOBEC3B APOL3 AQP9 ARAP3 ARFIP1 ARG1 ARHGAP17 ARHGAP19 ARHGAP26 ARHGAP27 ARHGAP31 ARHGAP9 ARHGEF17 ARHGEF40 ARID3A ARID5A ARL11 ARMC12 ARPC2 ARPC5 ARRB2 ARRDC3 ARSG ASPRV1 ATF6 ATG16L2 ATN1 ATOSB ATP11B ATP1A1 ATP2C2 ATP6V0B ATP6V0E1 ATP6V1C1 ATP9A AVIL AVPR1A AZU1 B3GNT5 B3GNT7 B3GNT8 B4GALT5 BACH1 BACH2 BAG3 BAHD1 BANK1 BASP1 BAZ1A BAZ1B BAZ2B BBIP1 BCAM BCL2A1 BCL3 BCL6 BCL7A BCL9L BCLAF3 BCOR BEND7 BEST1 BHLHE41 BICDL2 BIN3 BKGD BLNK BMX BNIP2 BNIP3L BORCS8 BPGM BPI BRI3 BSG BST1 BTBD19 BTNL3 BTNL8 C10orf105 C11orf24 C19orf38 C1GALT1 C1RL C3orf62 C4BPA C5AR1 C5AR2 C6orf163 C8orf88 C9orf72 CA1 CA4 CACNA1E CAMKK2 CAMP CAMSAP1 CAPN13 CAPZA1 CAPZA2 CARD11 CARD8 CARS2 CASP4 CASP5 CCDC125 CCDC126 CCDC17 CCDC71L CCDC86 CCNDBP1 CCNJL CCPG1 CCR4 CD101 CD177 CD180 CD1C CD274 CD4 CD46 CD55 CD58 CD59 CD74 CD79B CDA CDC42EP3 CDH26 CDK5R1 CDKN2D CEACAM1 CEACAM3 CEACAM4 CEACAM6 CEACAM8 CEBPB CEBPD CELSR1 CEP19 CEP295NL CEP63 CFAP92 CFLAR CHAD CHI3L1 CHIC2 CHIT1 CHMP5 CHPT1 CHRNA10 CHST15 CHSY1 CIRSR CIT CKAP4 CKAP5 CKLF CKLF-CMTM1 CLDN9 CLEC10A CLEC18A CLEC2B CLEC4D CLEC4E CLEC7A CLIC1 CLK4 CLSTN1 CLTCL1 CMKLR1 CMTM1 CMTM2 CMTM6 CNDP2 CNEP1R1 CNIH4 CNTNAP1 COL18A1 COL7A1 COL9A3 COP1 CORIN CORO2B CPA3 CPD CPEB2 CPEB4 CPED1 CPQ CR1 CREB5 CREBRF CRISP3 CRISPLD2 CSAD CSF2RA CSF2RB CSF3R CSGALNACT2 CSRNP1 CST7 CSTA CTBS CTNND1 CUEDC1 CX3CR1 CXCL1 CXCL16 CXCR1 CXCR2 CXCR3 CXCR5 CXXC5 CYB561A3 CYB5R4 CYBC1 CYBRD1 CYP4F3 CYRIB CYSLTR2 CYSTM1 CYTH4 DAAM2 DACH1 DAPK2 DBN1 DCAF1 DCAF4L1 DCP2 DDB1 DDIT3 DDX24 DDX60L DEF8 DEFA3 DEFA4 DENND3 DENND5A DERL3 DGAT2 DHRS12 DHRS13 DHRS7 DHX34 DHX57 DNAAF11 DNAJC3 DNMT1 DOCK10 DOCK4 DOCK5 DOK3 DOK4 DOK7 DPAGT1 DPEP2 DPEP3 DPY19L3 DPYSL2 DRC12 DRC8 DSC2 DUSP1 DYNC1H1 DYNLT1 DYSF ECE1 ECHDC3 EFCAB12 EFL1 EGLN1 EIF4E3 EIF4G1 EIF5B ELANE ELAPOR1 ELL ELMOD2 EMB ENTPD1 EPB41L2 EPHB4 ERC1 ERFE ERGIC1 ERV3-1 ESYT1 ETS1 EVI2A EVI2B EXOC6 EZR F12 F5 FAM174A FAM177A1 FAM209A FAM209B FAM53C FAM8A1 FAM91A1 FAR1 FASN FBXL13 FBXL20 FBXL5 FCAR FCGR1A FCGR2A FCGR2B FCGR3B FCGRT FCHO2 FCRLA FES FFAR2 FGD3 FGD4 FGF13 FHIP2A FKBP5 FLNA FLNB FLOT1 FLOT2 FNDC3B FNIP1 FOLR3 FOS FOSL2 FOXP3 FOXP4 FPR1 FPR2 FRAT1 FRAT2 FUT7 G0S2 GAB1 GAB2 GABARAPL1 GABARAPL2 GADD45A GALNT14 GALNT3 GCA GCN1 GDE1 GDF15 GDPD3 GEMIN4 GEMIN5 GFOD2 GK GLDC GLIPR1 GLIS2 GLT1D1 GLUL GMFB GMFG GMIP GMPR GNAI3 GNAQ GNB2 GNG10 GNG11 GPAT3 GPCPD1 GPR141 GPR155 GPR160 GPR27 GPR84 GRAMD1A GRINA GYG1 H2AC6 H2BC12 H2BC18 H2BC21 H2BC4 H2BC5 H3-3A H3-3B H4C4 H4C5 H4C8 HAL HAPSTR1 HAUS4 HBD HBG2 HBQ1 HCAR2 HCAR3 HCFC1 HCK HEATR1 HEBP2 HECW2 HERC2 HIP1 HIPK3 HIVEP3 HK3 HLA-DMB HLA-DOA HLA-DPA1 HLA-DPB1 HLA-DQA1 HLA-DQA2 HLA-DQB2 HLA-DRA HLA-DRB1 HLA-DRB5 HLX HMGB2 HNRNPH2 HORMAD1 HP HPGD HRH2 HSD17B11 HSD17B13 HSDL2 HSP90AB1 HSPA6 HSPBAP1 HTATIP2 HTT HYCC2 HYOU1 ICAM3 IDI1 IDO1 IER5L IFFO2 IFI16 IFIT1B IFITM1 IFITM2 IFNAR1 IFNGR1 IFNGR2 IFRD1 IFT56 IGF1R IGFBP4 IGLL5 IGSF6 IKBIP IL10RB IL12RB2 IL18RAP IL1B IL1R1 IL1R2 IL1RAP IL1RN IL2RB IL4R IMPDH1 INHBB INKA2 INSC INSL3 IPMK IRAG1 IRAK3 IRF4 IRF8 IRS2 ITGA1 ITGAX ITGB4 ITGB7 ITGB8 ITM2B ITM2C ITPRIP JAK3 JAML JPT1 JUNB JUP KANSL1L KATNBL1 KAZN KBTBD7 KCNC3 KCNE1 KCNE3 KCNH3 KCNJ15 KCNJ2 KDM1A KDM2B KDM6B KIAA0232 KIAA0319 KIAA0319L KIAA0825 KIF1B KLF1 KLHDC8B KLHL14 KLHL2 KLHL21 KREMEN1 KRT23 LAMC1 LAMP2 LASP1NB LAT2 LBR LCN2 LCN8 LETM2 LGALSL LILRA2 LILRA4 LILRA5 LILRA6 LILRB3 LIMK2 LIN7A LIPN LITAF LMBRD1 LMNB1 LMTK1 LOC102724594 LOC124904411 LOC400499 LOXHD1 LOXL1 LPAR2 LPCAT2 LPGAT1 LRFN1 LRG1 LRIG1 LRP1 LRP10 LRRC4 LRRK2 LRRN1 LRWD1 LSMEM1 LTBP2 LTF LY96 LYVE1 MADCAM1 MADD MAEA MAGED1 MAK MAN1A1 MANSC1 MAOA MAP1LC3A MAP1LC3B2 MAP2K3 MAP2K6 MAP3K2 MAP4 MAPK13 MAPK14 MAPK3 MARCHF7 MARCKS MBD6 MBOAT2 MBOAT7 MCEMP1 MCL1 MCM2 MCM3 MCTP1 MCTP2 MEFV MEGF9 METRNL METTL9 MFHAS1 MGAM2 MIER1 MINDY1 MKI67 MKNK1 MME MMP25 MMP8 MMP9 MNDA MOSPD2 MPPE1 MPZL3 MS4A3 MSL1 MSL3 MSLN MSRB1 MSRB2 MTARC1 MTCL2 MTHFD1 MTMR3 MTMR6 MTSS1 MTX1 MX2 MXD1 MXD3 MXI1 MYBL2 MYBPC3 MYC MYCL MYL6 MYL9 MYO10 MYO1D MYO1E MYO1F MYOF MZB1 N4BP1 NABP1 NAIP NAMPT NARF NAT10 NATD1 NBAS NBEAL2 NCAPD3 NCAPG2 NCF1 NCF2 NCF4 NDEL1 NECAB2 NFAM1 NFAT5 NFATC2 NFE2 NFIL3 NFKBIZ NHERF4 NIBAN1 NID1 NINJ1 NLGN3 NLN NLRC4 NLRP12 NLRP6 NLRX1 NME8 NMI NMNAT1 NNT NOL6 NOP9 NOXRED1 NPL NQO2 NR6A1 NRBF2 NRDC NRN1 NSUN7 NT5C2 NT5C3A NT5DC4 NTNG2 NUCLEOLIN NUMB NUP188 NUP205 NUP62 NUP93 OAS2 OGA OLAH OLFM4 OLR1 OMG OPLAH OR2B6 ORAI2 ORM1 ORM2 OSBP2 OSBPL10 OSBPL2 OSBPL8 OSCAR OSER1 OSGIN2 OSM OTX1 P2RX1 P2RY10 P2RY13 P4HA2 PACSIN1 PACSIN2 PADI2 PADI4 PAN3 PANX2 PAQR6 PARP1 PARP8 PAX5 PCNX1 PDCD11 PDE5A PDIA4 PDK1 PDLIM7 PDZD8 PEA15 PEAK3 PELI1 PELI2 PFKFB3 PFKFB4 PGLYRP1 PGS1 PHC2 PHF12 PHF20L1 PHF21A PHF24 PHIP PHOSPHO1 PHTF1 PI3 PICALM PIEZO1 PIGB PIM3 PINK1 PIP4P2 PISD PITRM1 PJA2 PKN2 PLAU PLB1 PLBD1 PLBD2 PLD4 PLIN4 PLIN5 PLPPR2 PLSCR1 PLXNA2 PLXNB2 PLXNC1 PMEPA1 PNOC PNPLA1 POLA1 POLR1A POU2AF1 POU2F2 POU5F1 PPBP PPCDC PPM1A PPM1F PPP1CB PPP1R12A PPP1R12B PPP1R15A PPP1R16B PPP1R3B PPP1R3D PPP2R3C PPP2R5A PPP3CA PPP4R1 PPP4R2 PPRC1 PRDM5 PRMT5 PROK2 PROS1 PRPF19 PRR13 PRTN3 PRUNE2 PSENEN PTAR1 PTEN PTGES PTGS2 PXK PYGL PYGM QPCT QTGAL R3HDM4 RAB18 RAB24 RAB27A RAB31 RAB32 RAB33B RAB36 RAB3D RAB5IF RAB8B RAF1 RAI1 RALB RALGAPA2 RAP1GAP RAP2C RAPGEFL1 RARA RASGRP4 RASSF3 RBM47 RBMS1 RBP7 RBPJ RC3H1 RCC2 RCN3 REM2 REPS2 RESF1 RFX2 RGL2 RGL3 RGL4 RGPD2 RGS14 RGS18 RGS2 RHD RHOBTB2 RHOT1 RICTOR RILPL1 RIOK3 RIPOR2 RIT1 RNASE3 RNASET2 RNF11 RNF13 RNF130 RNF141 RNF144B RNF146 RNF149 RNF24 ROPN1L RPGR RPH3A RPTOR RRAGD RRM2B RSBN1L RSPH14 RTL6 RTN1 RTN2 RTN3 RUBCNL RUNX3 S100A11 S100A12 S100A6 S100A8 S100A9 S100P S1PR4 SAMD8 SAMSN1 SAMTOR SAT1 SBNO2 SCIMP SCN1B SCRN1 SDC1 SDCBP SEC31A SEC61A2 SELENBP1 SELENOT SELL SEPTIN5 SERINC1 SERPINA1 SERPINB1 SETD1A SF3B3 SFXN5 SH2B2 SH3GLB1 SH3RF3 SHKBP1 SHOC2 SHROOM4 SIDT2 SIGLEC9 SIPA1L2 SIPA1L3 SIRPB1 SIRPB2 SKAP2 SLA SLC11A1 SLC12A6 SLC12A9 SLC16A3 SLC16A5 SLC19A1 SLC22A1 SLC22A15 SLC22A4 SLC25A37 SLC25A44 SLC26A8 SLC2A3 SLC31A2 SLC36A1 SLC37A3 SLC40A1 SLC45A4 SLC46A1 SLC49A4 SLC4A3 SLC51A SLC5A9 SLC6A6 SLC7A1 SLC9A8 SLCO4C1 SLPI SMAD3 SMARCD3 SMCHD1 SMPDL3B SND1 SNX10 SNX16 SNX18 SNX29 SOCS3 SOFU1 SOS2 SP110 SPACA6 SPAG9 SPATC1 SPI1 SPIB SPOPL SPRY3 SPTAN1 SPTBN1 SRC SREBF2 SRGN SRPK1 SSH3 ST3GAL2 ST3GAL4 ST3GAL6 ST6GAL1 ST6GALNAC2 ST6GALNAC3 ST8SIA4 STARD10 STAT5B STEAP4 STK17B STX10 STX16 STX3 STX7 STXBP3 SULT1A1 SULT1A2 SULT1B1 SUPT20H SWAP70 SYN2 SYNPO SYTL3 TALDO1 TBC1D15 TBC1D9 TBKBP1 TBL1XR1 TCF4 TCIRG1 TCL1A TCN1 TCOF1 TCP11L2 TDP2 TDRD9 TECPR2 TENM1 TET2 TG TGFA TGFBR1 TGM3 THBD THOC5 TIAM1 TIMELESS TIPE1 TLE3 TLR1 TLR2 TLR4 TLR5 TLR6 TLR7 TLR8 TLR9 TM6SF1 TMBIM4 TMCC2 TMCC3 TMEM119 TMEM120A TMEM121B TMEM154 TMEM165 TMEM167B TMEM170B TMEM184B TMEM234 TMEM252 TMEM260 TMEM272 TMEM33 TMEM45B TMEM51 TMEM59 TMEM71 TMEM88 TMEM91 TMEM92 TMTC1 TNFAIP6 TNFRSF10C TNFRSF13B TNFRSF1A TNFRSF9 TNFSF10 TNFSF13B TNFSF14 TNNI2 TNS3 TP53 TP53I11 TP53INP1 TPD52L2 TRAM2 TRAPPC14 TREM1 TREML2 TRIB1 TRIM25 TRIM44 TRIM9 TRIO TRPM6 TRRAP TSEN34 TSHZ2 TSPAN2 TSPAN3 TSPEAR TTLL3 TTYH3 TUBA1A TXN TXNDC5 TYROBP UBALD2 UBAP2 UBE2B UBE2D1 UBE2W UBTD1 UBXN2B UFD1 UPB1 UPK3B UPP1 USB1 USP15 USP5 VAPA VARS1 VAV2 VCPKMT VMP1 VNN1 VNN2 VPS9D1 VSIR WASHC4 WDFY3 WDR26 WDR81 WIPI1 WLS WSB1 XKR8 XPO6 YIPF1 YIPF4 YOD1 YPEL3 YPEL5 YTHDF3 ZBED11 ZBTB34 ZBTB37 ZC3H7B ZDHHC17 ZDHHC18 ZFYVE16 ZMYM3 ZMYND15 ZNF230 ZNF254 ZNF281 ZNF354A ZNF438 ZNF467 ZNF487 ZNF516 ZNF552 ZNF586 ZNF608 ZNF703 ZNF746 ZNG1C ZNG1F

Column: 13073_2022_1112_MOESM1_ESM.xlsx-Table_S5-Unnamed_1
Caption: The discovery cohort consists of **1**  Additional file 1: Table S1. Sampling scheme and samples used for the study
Genes (1213): AARS1 ABCA1 ABCA2 ABCA7 ABHD5 ABL1 ABTB1 ACAA1 ACAP2 ACOX1 ACSL1 ACSL4 ACSS3 ADA2 ADAM8 ADAMTS2 ADARB2 ADCY4 ADCY9 ADGRA2 ADGRE2 ADGRE3 ADGRG3 ADGRG5 ADM AFF3 AGO4 AGTPBP1 AGTRAP AHNAK AIM2 ALDH1A2 ALOX15B ALOX5 ALOX5AP ALPK1 ALPK3 ALPL AMN1 ANKRD13D ANKRD22 ANKRD34B ANOS1 ANXA3 ANXA6 AOC2 AOC3 AP3B2 AP5B1 APMAP APOBEC3A APOBEC3B APOL3 AQP9 ARAP3 ARFIP1 ARG1 ARHGAP17 ARHGAP19 ARHGAP26 ARHGAP27 ARHGAP31 ARHGAP9 ARHGEF17 ARHGEF40 ARID3A ARID5A ARL11 ARMC12 ARPC2 ARPC5 ARRB2 ARRDC3 ARSG ASPRV1 ATF6 ATG16L2 ATN1 ATOSB ATP11B ATP1A1 ATP2C2 ATP6V0B ATP6V0E1 ATP6V1C1 ATP9A AVIL AVPR1A AZU1 B3GNT5 B3GNT7 B3GNT8 B4GALT5 BACH1 BACH2 BAG3 BAHD1 BANK1 BASP1 BAZ1A BAZ1B BAZ2B BBIP1 BCAM BCL2A1 BCL3 BCL6 BCL7A BCL9L BCLAF3 BCOR BEND7 BEST1 BHLHE41 BICDL2 BIN3 BKGD BLNK BMX BNIP2 BNIP3L BORCS8 BPGM BPI BRI3 BSG BST1 BTBD19 BTNL3 BTNL8 C10orf105 C11orf24 C19orf38 C1GALT1 C1RL C3orf62 C4BPA C5AR1 C5AR2 C6orf163 C8orf88 C9orf72 CA1 CA4 CACNA1E CAMKK2 CAMP CAMSAP1 CAPN13 CAPZA1 CAPZA2 CARD11 CARD8 CARS2 CASP4 CASP5 CCDC125 CCDC126 CCDC17 CCDC71L CCDC86 CCNDBP1 CCNJL CCPG1 CCR4 CD101 CD177 CD180 CD1C CD274 CD4 CD46 CD55 CD58 CD59 CD74 CD79B CDA CDC42EP3 CDH26 CDK5R1 CDKN2D CEACAM1 CEACAM3 CEACAM4 CEACAM6 CEACAM8 CEBPB CEBPD CELSR1 CEP19 CEP295NL CEP63 CFAP92 CFLAR CHAD CHI3L1 CHIC2 CHIT1 CHMP5 CHPT1 CHRNA10 CHST15 CHSY1 CIRSR CIT CKAP4 CKAP5 CKLF CKLF-CMTM1 CLDN9 CLEC10A CLEC18A CLEC2B CLEC4D CLEC4E CLEC7A CLIC1 CLK4 CLSTN1 CLTCL1 CMKLR1 CMTM1 CMTM2 CMTM6 CNDP2 CNEP1R1 CNIH4 CNTNAP1 COL18A1 COL7A1 COL9A3 COP1 CORIN CORO2B CPA3 CPD CPEB2 CPEB4 CPED1 CPQ CR1 CREB5 CREBRF CRISP3 CRISPLD2 CSAD CSF2RA CSF2RB CSF3R CSGALNACT2 CSRNP1 CST7 CSTA CTBS CTNND1 CUEDC1 CX3CR1 CXCL1 CXCL16 CXCR1 CXCR2 CXCR3 CXCR5 CXXC5 CYB561A3 CYB5R4 CYBC1 CYBRD1 CYP4F3 CYRIB CYSLTR2 CYSTM1 CYTH4 DAAM2 DACH1 DAPK2 DBN1 DCAF1 DCAF4L1 DCP2 DDB1 DDIT3 DDX24 DDX60L DEF8 DEFA3 DEFA4 DENND3 DENND5A DERL3 DGAT2 DHRS12 DHRS13 DHRS7 DHX34 DHX57 DNAAF11 DNAJC3 DNMT1 DOCK10 DOCK4 DOCK5 DOK3 DOK4 DOK7 DPAGT1 DPEP2 DPEP3 DPY19L3 DPYSL2 DRC12 DRC8 DSC2 DUSP1 DYNC1H1 DYNLT1 DYSF ECE1 ECHDC3 EFCAB12 EFL1 EGLN1 EIF4E3 EIF4G1 EIF5B ELANE ELAPOR1 ELL ELMOD2 EMB ENTPD1 EPB41L2 EPHB4 ERC1 ERFE ERGIC1 ERV3-1 ESYT1 ETS1 EVI2A EVI2B EXOC6 EZR F12 F5 FAM174A FAM177A1 FAM209A FAM209B FAM53C FAM8A1 FAM91A1 FAR1 FASN FBXL13 FBXL20 FBXL5 FCAR FCGR1A FCGR2A FCGR2B FCGR3B FCGRT FCHO2 FCRLA FES FFAR2 FGD3 FGD4 FGF13 FHIP2A FKBP5 FLNA FLNB FLOT1 FLOT2 FNDC3B FNIP1 FOLR3 FOS FOSL2 FOXP3 FOXP4 FPR1 FPR2 FRAT1 FRAT2 FUT7 G0S2 GAB1 GAB2 GABARAPL1 GABARAPL2 GADD45A GALNT14 GALNT3 GCA GCN1 GDE1 GDF15 GDPD3 GEMIN4 GEMIN5 GFOD2 GK GLDC GLIPR1 GLIS2 GLT1D1 GLUL GMFB GMFG GMIP GMPR GNAI3 GNAQ GNB2 GNG10 GNG11 GPAT3 GPCPD1 GPR141 GPR155 GPR160 GPR27 GPR84 GRAMD1A GRINA GYG1 H2AC6 H2BC12 H2BC18 H2BC21 H2BC5 H3-3A H3-3B H3C4 H4C4 H4C5 H4C8 HAL HAPSTR1 HAUS4 HBD HBG2 HBQ1 HCAR2 HCAR3 HCFC1 HCK HEATR1 HEBP2 HECW2 HERC2 HIP1 HIPK3 HIVEP3 HK3 HLA-DMB HLA-DOA HLA-DPA1 HLA-DPB1 HLA-DQA1 HLA-DQA2 HLA-DQB2 HLA-DRA HLA-DRB1 HLA-DRB5 HLX HMGB2 HNRNPH2 HORMAD1 HP HPGD HRH2 HSD17B11 HSD17B13 HSDL2 HSP90AB1 HSPA6 HSPBAP1 HTATIP2 HTT HYCC2 HYOU1 ICAM3 IDI1 IDO1 IER5L IFFO2 IFI16 IFIT1B IFITM1 IFITM2 IFNAR1 IFNGR1 IFNGR2 IFRD1 IFT56 IGF1R IGFBP4 IGL IGLL5 IGSF6 IKBIP IL10RB IL12RB2 IL18RAP IL1B IL1R1 IL1R2 IL1RAP IL1RN IL2RB IL4R IMPDH1 INHBB INKA2 INSC INSL3 IPMK IRAG1 IRAK3 IRF4 IRF8 IRS2 ITGA1 ITGAX ITGB4 ITGB7 ITGB8 ITM2B ITM2C ITPRIP JAK3 JAML JPT1 JUNB JUP KANSL1L KATNBL1 KAZN KBTBD7 KCNC3 KCNE1 KCNE3 KCNH3 KCNJ15 KCNJ2 KDM1A KDM2B KDM6B KIAA0232 KIAA0319 KIAA0319L KIAA0825 KIF1B KLF1 KLHDC8B KLHL14 KLHL2 KLHL21 KREMEN1 KRT23 LAMC1 LAMP2 LASP1NB LAT2 LBR LCN2 LCN8 LETM2 LGALSL LILRA2 LILRA4 LILRA5 LILRA6 LILRB3 LIMK2 LIN7A LIPN LITAF LMBRD1 LMNB1 LMTK1 LOC102724594 LOC102724971 LOXHD1 LOXL1 LPAR2 LPCAT2 LPGAT1 LRFN1 LRG1 LRIG1 LRP1 LRP10 LRRC4 LRRK2 LRRN1 LRWD1 LSMEM1 LTBP2 LTF LY96 LYVE1 MADCAM1 MADD MAEA MAGED1 MAK MAN1A1 MANSC1 MAOA MAP1LC3A MAP1LC3B2 MAP2K3 MAP2K6 MAP3K2 MAP4 MAPK13 MAPK14 MAPK3 MARCKS MBD6 MBOAT2 MBOAT7 MCEMP1 MCL1 MCM2 MCM3 MCTP1 MCTP2 MEFV MEGF9 METRNL METTL9 MFHAS1 MGAM2 MIER1 MINDY1 MKI67 MKNK1 MME MMP25 MMP8 MMP9 MNDA MOSPD2 MPPE1 MPZL3 MS4A3 MSL1 MSL3 MSLN MSRB1 MSRB2 MT-ATP8 MT-ND4L MT-ND5 MTCL2 MTHFD1 MTMR3 MTMR6 MTSS1 MTX1 MX2 MXD1 MXD3 MXI1 MYBL2 MYBPC3 MYC MYCL MYL6 MYL9 MYO10 MYO1D MYO1E MYO1F MYOF MZB1 N4BP1 NABP1 NAIP NAMPT NARF NAT10 NATD1 NBAS NBEAL2 NCAPD3 NCAPG2 NCF1 NCF2 NCF4 NDEL1 NECAB2 NFAM1 NFAT5 NFATC2 NFE2 NFIL3 NFKBIZ NHERF4 NIBAN1 NID1 NINJ1 NLGN3 NLN NLRC4 NLRP12 NLRP6 NLRX1 NME8 NMI NMNAT1 NNT NOL6 NOP9 NOXRED1 NPL NQO2 NR6A1 NRBF2 NRDC NRN1 NSUN7 NT5C2 NT5C3A NT5DC4 NTNG2 NUCLEOLIN NUMB NUP188 NUP205 NUP62 NUP93 OAS2 OGA OLAH OLFM4 OLR1 OMG OPLAH OR2B6 ORAI2 ORM1 ORM2 OSBP2 OSBPL10 OSBPL2 OSBPL8 OSCAR OSER1 OSGIN2 OSM OTX1 P2RX1 P2RY10 P2RY13 P4HA2 PACSIN1 PACSIN2 PADI2 PADI4 PAN3 PANX2 PAQR6 PARP1 PARP8 PAX5 PCNX1 PDCD11 PDE5A PDIA4 PDK1 PDLIM7 PDZD8 PEA15 PEAK3 PELI1 PELI2 PFKFB3 PFKFB4 PGLYRP1 PGS1 PHC2 PHF12 PHF20L1 PHF21A PHF24 PHIP PHOSPHO1 PHTF1 PI3 PICALM PIEZO1 PIGB PIM3 PINK1 PIP4P2 PISD PITRM1 PJA2 PKN2 PLAU PLB1 PLBD1 PLBD2 PLD4 PLIN4 PLIN5 PLPPR2 PLSCR1 PLXNA2 PLXNB2 PLXNC1 PMEPA1 PNOC PNPLA1 POLA1 POLR1A POU2AF1 POU2F2 POU5F1 PPBP PPCDC PPM1A PPM1F PPP1CB PPP1R12A PPP1R12B PPP1R15A PPP1R16B PPP1R3B PPP1R3D PPP2R3C PPP2R5A PPP3CA PPP4R1 PPP4R2 PPRC1 PRDM5 PRMT5 PROK2 PROS1 PRPF19 PRR13 PRTN3 PRUNE2 PSENEN PTAR1 PTEN PTGES PTGS2 PXK PYGL PYGM QPCT QTGAL R3HDM4 RAB18 RAB24 RAB27A RAB31 RAB32 RAB33B RAB36 RAB3D RAB5IF RAB8B RAF1 RAI1 RALB RALGAPA2 RAP1GAP RAP2C RAPGEFL1 RARA RASGRP4 RASSF3 RBM47 RBMS1 RBP7 RBPJ RC3H1 RCC2 RCN3 REM2 REPS2 RESF1 RFX2 RGL2 RGL3 RGL4 RGPD2 RGS14 RGS18 RGS2 RHD RHOBTB2 RHOT1 RICTOR RILPL1 RIOK3 RIPOR2 RIT1 RNASE3 RNASET2 RNF11 RNF13 RNF130 RNF141 RNF144B RNF146 RNF149 RNF24 ROPN1L RPGR RPH3A RPTOR RRAGD RRM2B RSBN1L RSPH14 RTL6 RTN1 RTN2 RTN3 RUBCNL RUNX3 S100A11 S100A12 S100A6 S100A8 S100A9 S100P S1PR4 SAMD8 SAMSN1 SAMTOR SAT1 SBNO2 SCIMP SCN1B SCRN1 SDC1 SDCBP SEC31A SEC61A2 SELENBP1 SELENOT SELL SERINC1 SERPINA1 SERPINB1 SETD1A SF3B3 SFXN5 SH2B2 SH3GLB1 SH3RF3 SHKBP1 SHOC2 SHROOM4 SIDT2 SIGLEC5 SIGLEC9 SIPA1L2 SIPA1L3 SIRPB1 SIRPB2 SKAP2 SLA SLC11A1 SLC12A6 SLC12A9 SLC16A3 SLC16A5 SLC19A1 SLC22A1 SLC22A15 SLC22A4 SLC25A37 SLC25A44 SLC26A8 SLC2A3 SLC31A2 SLC36A1 SLC37A3 SLC40A1 SLC45A4 SLC46A1 SLC49A4 SLC4A3 SLC51A SLC5A9 SLC6A6 SLC7A1 SLC9A8 SLCO4C1 SLPI SMAD3 SMARCD3 SMCHD1 SMPDL3B SND1 SNX10 SNX16 SNX18 SNX29 SOCS3 SOD2 SOFU1 SOS2 SP110 SPACA6 SPAG9 SPATC1 SPI1 SPIB SPOPL SPRY3 SPTAN1 SPTBN1 SRC SREBF2 SRGN SRPK1 SSH3 ST3GAL2 ST3GAL4 ST3GAL6 ST6GAL1 ST6GALNAC2 ST6GALNAC3 ST8SIA4 STARD10 STAT5B STEAP4 STK17B STX10 STX16 STX3 STX7 STXBP3 SULT1A1 SULT1A2 SULT1B1 SUPT20H SWAP70 SYN2 SYNPO SYTL3 TALDO1 TBC1D15 TBC1D9 TBKBP1 TBL1XR1 TCF4 TCIRG1 TCL1A TCN1 TCOF1 TCP11L2 TDP2 TDRD9 TECPR2 TENM1 TET2 TG TGFA TGFBR1 TGM3 THBD THOC5 TIAM1 TIMELESS TIPE1 TLE3 TLR1 TLR2 TLR4 TLR5 TLR6 TLR7 TLR8 TLR9 TM6SF1 TMBIM4 TMCC2 TMCC3 TMEM119 TMEM120A TMEM121B TMEM154 TMEM165 TMEM167B TMEM170B TMEM184B TMEM234 TMEM252 TMEM260 TMEM272 TMEM33 TMEM45B TMEM51 TMEM59 TMEM71 TMEM88 TMEM91 TMEM92 TMTC1 TNFAIP6 TNFRSF10C TNFRSF13B TNFRSF1A TNFRSF9 TNFSF10 TNFSF13B TNFSF14 TNNI2 TNS3 TP53 TP53I11 TP53INP1 TPD52L2 TRAM2 TRAPPC14 TREM1 TREML2 TRIB1 TRIM25 TRIM44 TRIM9 TRIO TRPM6 TRRAP TSEN34 TSHZ2 TSPAN2 TSPAN3 TSPEAR TTLL3 TTYH3 TUBA1A TXN TXNDC5 TYROBP UBALD2 UBAP2 UBE2B UBE2D1 UBE2W UBTD1 UBXN2B UFD1 UPB1 UPK3B UPP1 USB1 USP15 USP5 VAPA VARS1 VAV2 VCPKMT VMP1 VNN1 VNN2 VPS9D1 VSIR WASHC4 WDFY3 WDR26 WDR81 WIPI1 WLS WSB1 XKR8 XPO6 YIPF1 YIPF4 YOD1 YPEL3 YPEL5 YTHDF3 ZBED11 ZBTB34 ZBTB37 ZC3H7B ZDHHC17 ZDHHC18 ZFYVE16 ZMYM3 ZMYND15 ZNF117 ZNF230 ZNF254 ZNF281 ZNF354A ZNF438 ZNF467 ZNF487 ZNF516 ZNF552 ZNF586 ZNF608 ZNF703 ZNF746 ZNG1F
